Paper: PMC5937601
Gene lists read by software from the paper's tables and supplementary files (Rummagene). Names were converted to human gene symbols, whatever the organism studied; row order is not kept.

Column: 4924356.f2.xlsx-Intersection-genesymbol
Caption: Table S2: upregulation expressed candidate target genes of miRNAs  Click here for additional data file
Genes (529): BECN1 NEFL SH2D2A IL1A RASD1 NPLOC4 TAOK2 PTPN4 SNAI1 PNN SRRM1 NEUROD1 KDELR1 UHRF1 CDCA7L SACS ESCO1 CHAF1A SGMS2 MICAL1 CHFR APMAP RANBP2 URI1 UBAP1 MASTL DNM1 SCN2A RDH12 MSMO1 HMOX2 TIMM10 ALS2 HPN ZFAND4 ZDHHC20 CLDN11 HDAC9 CCNK FZD8 SLC41A2 TMEM245 SLC5A11 GSK3B CAT PAM YTHDC1 B4GALT6 HS3ST2 TRAPPC14 GOSR1 RSRC2 RPRM CHST1 SYT6 MYCN P2RX4 M6PR SLC46A3 FBXO39 SOS2 USHBP1 NPAS4 RAB38 BIRC6 KCTD3 STK39 SACK1F NECTIN2 RNF121 EFCAB5 RPS6KA6 NUP153 ANK3 ZFP2 DDIT4 SPAG9 SDAD1 FGF4 VBP1 KLC4 AP2M1 IQSEC1 ADRB1 TOX3 BIVM MORF4L1 UBAC1 CTHRC1 ZNFX1 ZNF174 SMARCD2 PRRG4 DUSP11 CALB2 TMUB2 DNPEP COL13A1 MGAT4B TGFB1I1 ADGRA3 SORL1 TSPAN5 PEBP1 LGI1 NCOR2 RAB21 ARRB2 TUSC3 PGM3 DIP2A PTPRK GPHRB B3GALNT2 SCN9A APP CCDC178 SRP14 GCLC ZBTB10 STK17B OSR1 GRHL1 PPIL3 ARID1A REV1 NHLH2 BAMBI SLC11A1 RUBCNL KCNJ3 RFX2 HAND1 FGD6 COL9A3 TRPM4 SNX6 MARCHF7 CDK7 DDX52 GLDC TRIB2 STAT3 TMC5 ZNF419 AVEN INSM1 ITGB8 CPSF6 CACHD1 ZPBP2 PYGO2 WWC1 GLCCI1 LRFN2 LHX8 EED USP27X SMARCA5 ARIH2 RELN SEC23A KCTD5 LMAN2 IPO7 SMARCA2 USP44 TDRKH QKI HNF4G PAFAH2 ECE1 MARK4 YPEL4 TRIM3 GPR6 CSTF2 SEMA3F SLC2A4 FAM43A BNIP2 TMEM63B BCAM MIA3 GNB5 NDUFA8 SYPL1 FKBP1B GJB1 SEPTIN3 ENTPD4 TBC1D8 DOK6 PCDH10 NSMAF USP48 TMEM108 POMGNT1 MAF1 CDS1 SLC7A10 GRM3 PTPN2 SPEN DPYSL5 RHEBL1 KLHL28 PGM1 NCOA1 ARMCX2 ERMAP ASCC3 GALR1 HEBP1 ZNRF1 KIF23 WBP11 ST6GALNAC4 PDSS1 PPP6C TTC8 UBE2I FBXL20 IRS1 IL1RAPL2 PRICKLE1 PXK ADRA1B GRM5 MAPK10 SERPINE1 STK33 LARGE1 CPZ TRAF6 RGS10 ARL6IP6 HIVEP1 TNKS2 ZNF521 PTX3 TXNL1 PPID VANGL1 POLN SFRP2 FAP CCNL1 KLK15 EIF4G2 TNXB CTSA CCNT2 CENPQ TRDMT1 PTGER3 CROT ITFG1 APBB1 CRIPT RASA1 MTRES1 RHOB FBXL14 DSG4 EIF2AK3 TMEM131L TST VASN PTPN13 REEP1 TRPV6 PHTF2 CDC37L1 SFMBT1 TRPA1 MAP3K5 ATAD2 CRNKL1 MAP3K9 SIRT1 HOXA5 FAM222B SLC25A12 ADAMTS6 FOXQ1 PPP1R11 THAP12 YIPF6 DDX5 SARAF FAM107B ARID3A RBM10 AHSG CCL1 NSD1 DOCK7 MAP2 ZNF579 GJA5 PFKP TRIM9 ZNF3 KAZALD1 WARS2 OTX1 RAB32 LAMA3 TRIP11 NAB2 RNF38 IRAK1 RSRP1 SLC40A1 KLHL22 ATP2A2 NAGPA CC2D1A ADAM9 IFNLR1 HSPA6 HOXA11 MYRF TMEM121 SLC45A3 CHST2 LRRC8D CCL5 VPS37D ANKRA2 CNNM3 AFG1L ZDHHC8 FGB VAMP3 FGD5 DAAM1 ADAM22 PLEKHA7 PLCB4 TLE4 ZFYVE9 MINK1 MCF2L SLC4A9 CADPS NUP35 FRMPD1 DEPDC1B LRRC17 ACVR1 EPB41L1 RRAD ZNF367 TANC2 RGS2 SLC10A3 EPC2 ZFYVE26 IKBKB TMEFF1 SMARCAD1 ZBTB2 GNAI2 PAN3 CCDC71 DOCK4 AMOT EHD4 CDK9 ZNF547 AP3S1 SLC29A3 ZDHHC1 DLL4 GNG10 LYRM2 HGSNAT SNIP1 MED12L GRAMD1A LMBR1L TBC1D9B CAMTA2 RTN4R AGO2 NXPH2 NEFM EPHB2 CCDC28B HELZ INTS6 IFNAR2 INIP PTPDC1 ZCCHC10 ASB3 MARCHF4 SORCS3 CHD5 KXD1 NTN4 YLPM1 DERL2 SNX21 BTG3 FGD1 IGSF1 OMG ANKRD9 L1CAM TANK TBC1D10B TNIP1 LYN DGLUCY KPNA2 COL4A3 SCAMP2 GABRB1 FGFR3 SH3KBP1 CACNB2 FAM110B RND1 SAT1 VLDLR PDE8A FKBP3 VSX1 AP2A1 CNN1 HOXB6 PHC3 PROSER1 PEX3 HOXD10 UNKL TNRC6A DPYSL2 PIK3CD ZNF644 GNAO1 FBXO34 SEMA3A DGKZ SLC35A5 SORCS1 SYNGR3 KLF7 CYRIB HOXD8 PPM1L TRIP10 SYNCRIP CAPRIN2 CASK TSG101 SCN8A DPP8 PTGFRN ATXN7L1 UBASH3A STOML1 MAPK9 ZNF597 CNOT12 PPARGC1B DDHD1 ILDR1 DNAJC8 MIGA2 TSHZ3 ERBB3 STRBP JAG2 PARP16 HES5 DENND2B MAP3K11 EIF5B DOT1L PKD1 ATOSA CARS1 FSD1 SIX1 GPHRA FASTK ARHGAP21 C1orf174 SEPHS1 MAP3K12 ITPKB STARD3 MTMR3 FHOD3 SOCS1 PFKFB3 NAGK ZNF710 E2F5 DDR1 PPP3R1 HOXA1 PRR15 MYH11 METAP1 SLC24A2 CUL2 COQ2 EPB41 WEE1 CAST FGD4 TRIM8 MKRN3 ZNF207 LAPTM4A ANKRD29 LRFN1 FGF14 PBK STOX2 ACTC1 TMEM9B MYBL2 ARL10

Column: 4924356.f3.xlsx-Intersection-genesymbol
Caption: Table S3: downregulation expressed candidate target genes of miRNAs  Click here for additional data file
Genes (661): CIDEC DAGLA KPNB1 TLN2 HS3ST2 CLIP4 NMT2 SBNO2 TRIP11 KCNH2 ELAVL1 PDE1B MBNL3 VSX1 ADAM17 TTK GADD45B EGFLAM CACNG1 PARP8 L1CAM DUSP5 RNF121 EFNA1 SPTBN1 GPR173 ATXN7L1 SH2D1A DUSP9 RARA BNIP2 NRP1 BCL2L2 EVC2 GGPS1 ZBTB10 KCTD1 ARHGEF4 NFIB TBC1D15 NPTN MAP3K13 TMEM252 SELP SYNCRIP DMRT3 GRB7 B4GALT7 MEIS2 ZSWIM4 CAMK4 CHMP4B CHIT1 SSX2IP CNTNAP2 ZDHHC18 RHEB TRIP12 RASGRF1 ZFP36 DEPDC1B TCF4 ITFG1 GRHL3 RAB13 DDOST BZW2 C18orf54 RIT1 CCT3 ATP6V1H PBX2 PRKAR1A KRT85 FAM110D TIMM9 SPIB RAB14 ATP1A2 SETD1A THBS1 CAD CACNB4 CASZ1 KCNJ12 GLI1 SEPTIN6 TRAF4 RNF175 ADPRS ZNF688 CYP19A1 NPEPPS KCNJ8 CC2D1B ETAA1 GET3 GLS2 TMEM33 UBTF E2F5 CHRDL1 GPBP1L1 POU2F3 TRPC1 DGCR8 FOXP2 GPHN SLC2A1 ZNF215 TEAD3 RIC1 GAPVD1 CBLL1 GPR12 ANK3 MRPL35 BNC2 NONO AP1M1 AK2 SP3 KTI12 BPNT2 NR3C2 DNAJC13 STAB2 MBP KTN1 MAN1C1 DPY19L1 WEE1 POU2F2 PDLIM7 ESRRA ANK1 CWF19L1 DEPDC5 CENPB FCAMR KCNN3 BTBD10 POM121 SIX5 LPP WDR45 TNFRSF1B MPP4 TMEM51 TFR2 MLKL OAF C19orf47 GIPC1 TRPM4 IQSEC2 ZFHX4 UBE2N RANBP1 PCMT1 FKBP2 IRAK2 EIF4A2 ADAMTS6 WIZ NTNG1 FGD4 HCN2 DND1 FCHSD1 MORF4L2 PPP4R1 PRDM8 SI SON NELFE ABHD5 GRSF1 TBC1D10C BCL6B MEIS1 IGF2BP2 CRTC2 PLA2G3 SPEM2 TCF15 RNF130 CUEDC2 TSEN54 PIM2 TIA1 MTMR14 ADD2 ASF1B NKD1 PIGH RABEP1 NRBF2 ARX RMI1 TUT4 C3orf18 CFAP52 TAF15 KCNAB3 VLDLR AMOT SEMA3D ADHFE1 TUBB QTMAN TRADD DYRK4 DTNB RALY ANXA7 HTRA2 RANBP10 UBP1 ZNF22 SAP30L FBXL5 ANKRD54 TBL1XR1 ATXN7L3 SCN2A CSF3 SLC71A1 ZDHHC6 HELZ TRIR NPC1 PI4K2B HPS5 GYG1 CSMD2 GDF5 DPF1 CHD4 SLC17A7 SRRM2 ZBTB18 RGL3 COPS7B FKBP1A ATAD5 TLE4 TRIM31 ELOVL1 ELK3 LBH RAB5C STK33 EPB41 ZBTB7B SHCBP1 ZNF302 USP15 HSF4 NAGS ATP6V1F TSHZ3 ARHGAP6 PHKA1 LETMD1 ATF7 SLC71A2 PTPN1 TSPAN1 SEMA4C SLC49A4 CALU MTUS1 SLC25A28 DLL1 MAP2 GUCY2D ETNK2 SS18L1 PHF1 ZNF292 SEMA4G MINK1 ZNF281 LENEP SLAIN2 POLQ BTLA DEPDC1 ARHGEF10L EPHA2 CA7 GPM6B MIA3 ASF1A HBEGF PTPN21 SLC25A15 ARHGEF18 PLAGL1 HES1 ARL8A ADARB2 HRC RBX1 NOL3 RAB1A NEK11 NBEA LRRFIP1 NRCAM RSF1 DYRK1B OCRL LBX2 PIP5KL1 C9orf72 TJAP1 UCP2 ZNF322 LINGO1 SAMD12 CUEDC1 KPNA2 SENP5 FBN1 GSDME CAPN15 DMPK SLC24A2 CHST1 PHC3 CTTNBP2 TUSC3 GRIK5 ANKFY1 NRN1 SDCBP2 PVALB ARID4A NFYC LHX4 CLASP2 EIF4G3 PRMT8 GAP43 FSCN3 GRM3 GRIA3 RPL23A KPNA1 ZSWIM6 KCNIP2 COL4A3 KCNH4 MTDH ZDHHC9 SOX5 ADD1 ALPL USP30 EFCAB5 ZNF740 WAPL LDB1 NDFIP1 PROK2 ANKRD55 NCDN PHOSPHO1 SSR2 PDRG1 C11orf58 PFDN5 OSBPL7 PHACTR4 FRK HMG20A DHODH GLT8D1 MAZ CARM1 ABCA1 DES FBXO34 PLEKHG2 RLF OVGP1 DCUN1D3 TRAPPC14 ZCCHC4 TAF11 GJB7 KCNAB2 UBE2E1 TTYH1 RAB38 PDHX SCN1B ADRA1B GALNT3 MAP3K11 CDH23 TBK1 KCNA6 SYPL2 APMAP B4GALT3 CD164L2 TMEM140 FOXP1 AQP6 SGIP1 ACTN4 IGSF11 PEX7 RHCG NSMF BMAL1 SEC61A2 PCYT1B CEMIP ACHE DDX5 CNN1 PINK1 PI16 CTNNB1 ANGPT4 STARD10 DIPK1A MID1IP1 H2AZ1 ZNF597 PRRT2 GSTA4 BRD2 WSCD2 BBC3 XPO5 CCIN KCND2 ISOC2 POPDC1 CTNND1 SBDS IRF2 PRPF19 INTS6 CNOT10 GPR88 ST6GALNAC4 SLC39A9 RSBN1L HHIP TLCD3B MORF4L1 BMP1 ARHGAP21 CXCL8 VANGL1 MAPK3 ACTR5 RASA1 CCDC22 HOXC10 WAC NEDD8 ZNF473 TERF2 PTPRD AHNAK TSC22D2 LCP1 PTK2 CXorf38 CLCN5 FXR2 HOXC9 VPS52 RGS14 EIF4A1 PPP1R12C PRCC KRT34 EIF4G2 MYCBP2 SH2D3C SEMA4F EPHA6 TMEM9 PPP5C TUSC2 SLCO3A1 TPH2 CAP2 CLDND2 GADD45A KMT2C RBM3 SNRPA NFASC STRN3 ADAMTS9 NET1 MYLK2 STK38L DGKB UBE2H MTCH2 KMT5C DLX6 NIPBL HOXA10 PAIP2 CTSA PNOC TCF7L1 RSRC2 MTNR1B MLF1 FZD9 RFX1 FBXL20 DERL2 FTSJ1 OTUD5 CRTC3 LEFTY1 GPBP1 ZNF644 TSPAN31 SLC39A2 LNX1 FGD1 FBXW7 CBX1 TPM3 INHBA MED9 YBX3 RNF38 SLC46A3 SLC33A1 FBXL4 ARHGAP30 LAMA3 UBALD1 MYL9 UBTD1 PGGT1B RPP14 IGSF9B LATS1 NCLN GOT2 EDN3 ELN ADAMTS14 NUDC ZNF516 MFAP1 SREBF2 SPHK2 MKNK2 TANC2 ATOSB GPR6 CASQ1 PEA15 TEX13B AEBP2 NR2C1 PLCD4 DYRK2 MRPL2 TOMM40 MED12L WDTC1 GOLT1A TRIM23 BAMBI USP9X ASCC2 TMEM101 BTG2 HAO1 CXCL3 ABHD17C CCDC91 PDCL MCM8 CACNA1D ADCYAP1 GTF2H1 PFKP RPL13A HSD11B1 FAT4 CYRIB SLC23A2 YTHDF1 COMMD9 ADGRL2 STAG2 SUPT4H1 RGS6 WIPF1 USP51 CDR2L CLDN8 PCBP1 KCNMA1 DACH1 ARPC1B ZNF524 CC2D1A ARSJ OTUD7B TSC22D4 IRF1 ODF2 CFL1 SLTM DCUN1D5 TIPARP LCOR DYNLL2 HBP1 UBOX5 DHDDS NEFM TLX3 GRM8 ZNF335 FAM114A1 CAMK2N2 FBXO30 NOL4 RGL2 ZMYM2 KANSL1 RPA2 PPP2CB TAOK2 KANSL2 RELA ADAMTS7 RBM14 MRAS TRPM7 JAKMIP2 LMBRD2 CHD3 TRPV6 MFNG TRAF6 POLR3G KCTD16 STIP1 IFT38
